Paper: PMC6561952
Gene lists read by software from the paper's tables and supplementary files (Rummagene). Names were converted to human gene symbols, whatever the organism studied; row order is not kept.

Column: 41419_2019_Article_1709.nxml--Protein
Caption: As CD**1**  MAPPIT-screened binder to CD147YIPF2SCAPMTG1CISHPPCSNARF
Genes (6): CISH MTG1 NARF PPCS SCAP YIPF2
